Paper: PMC6424098 (part 1 of 2)
Source: Rummagene, which extracts columns of genes from supplementary tables. Genes are given as human symbols even where the study used another organism, and not in the table's order.

Column: mmc4.xlsx-outlier_filtered_set1_2-Gene_name; mmc4.xlsx-unmodified_peptides-Gene_name
Caption: (Figures 1D and 1E; see also Methods). In total, 2,363 interacting proteins were identified (**Table S3**)  Table S3. The PRISMA C/EBPβ Interactome, Related to Figure 1D
Genes (1780): TTC1, HMGN2, DSG1, SF3A1, KDM1A, VDAC2, CETN2, PRPF6, EIF2B3, TOE1, M6PR, BPNT2, CDC73, REM1, KIF23, RPL31, CLASP1, ATP6V1F, HMGA1, ARHGDIA, GAR1, MBNL1, CLTA, DNAJC21, UTP4, RTRAF, IQGAP2, FOXK1, DDX46, CALML5, EIF5A, SMR3B, RPL26L1, LUZP1, RANBP3, ANAPC16, TTN, RPL38, TRA2B, APEH, XPOT, COPS3, FXR1, MORF4L1, GTF2F2, EIF3M, ANAPC4, NTPCR, TBC1D4, CCNL1, HNRNPH2, ENO3, RAB18, PIP, CKMT1B, MYH6, CHTF8, DSP, DDX50, PPIL3, TADA2B, LSM3, TSPYL1, UBA5, HNRNPCL1, CCNB1, POLR2A, VCP, PPP1CB, RPS2, RPS27L, HSPE1, RPA1, PDIA6, NUCB2, DHX36, DNAJC8, ACTN4, DNAJA2, YWHAQ, ARC, CAPZB, SPTB, RBBP4, PCNA, NSMCE2, EXOSC10, EIF5, RPS11, TPM4, HNRNPH3, FRG1, ADAR, INTS2, DENR, TOMM22, LMNA, TOP1, DDOST, PAXIP1, GSTP1, TARDBP, DENND10, RPL3L, MLKL, PPP4R3A, MAGEA3, EIF1, GATAD2A, ALDH3A1, YBX3, RPLP0, CCNC, DDI2, GTF2I, CALU, RCN1, LSM6, MPHOSPH6, RPL29, IL1RN, RPL28, SON, RAB10, IGHMBP2, ANXA11, TBCA, RDH11, COPB1, CCND1, PPP1CA, IGF2BP3, RAB4A, ATG3, BASP1, THRAP3, MRTO4, SCP2, MYH4, HLA-B, LRRFIP1, STAG1, SP100, NES, CACTIN, ZBTB35, UTP15, ANXA5, MTA2, CTNND1, LRWD1, MT-CO1, ELF1, ARFGAP2, DPY30, SCAMP2, ESYT1, EPS15L1, MARCKSL1, CARM1, NUP107, SF3B4, ANGEL2, CAPN2, GATAD2B, PGD, TMOD3, FAU, FLNC, CASD1, HNRNPM, MED25, PRPF19, ATP6V1B2, DHX37, PRPF40A, NAP1L4, NCCRP1, ELAVL1, SUMO3, POLR1A, VPS35, ADARB1, SENP3, EIF3K, MCM6, TXNL1, CA6, REPIN1, PA2G4, YEATS4, GPATCH4, IWS1, CPS1, PRCC, RHOA, EIF2D, BLVRB, SNRNP40, GTF3C4, XIRP1, DDX47, AP3B1, NUDT21, CHEK1, ARG1, KANK2, AHCTF1, DDX6, PRRC1, RAB35, RRM1, TXN, UTP3, LASP1, SEPSECS, DSC1, NFKB2, ZYX, SF3A3, NUP54, XTBD1, EHD4, TUBGCP2, ILF3, FUBP3, ESRRA, SNRPA, COMMD10, FAS, FAF2, SET, C14orf119, PIN4, RIF1, KPNA1, EIF3A, FEN1, CSTA, MYH8, DDX17, NUCLEOLIN, WDR75, MED27, RPS7, YAP1, AP2A1, NACA, CKB, EXOSC2, ELOVL1, RPL7, TXLNA, ACTR2, KIF4A, HMCES, KHSRP, AFF4, HCFC1, IPO11, HLTF, LUC7L2, KARS1, PPP2CA, KLF5, BRCC3, TUBB6, DLC1, NMD3, NOC3L, RPL12, TRIM25, S100A13, ACTR8, KPNA4, TIMM8B, TCF25, NKRF, LIMA1, CA2, SRP68, IFI30, PODXL, GRSF1, HLA-A, USO1, HNRNPUL2, BPTF, HTATIP2, IDE, MED26, CTR9, STRAP, B4GALT1, ANXA3, ENAH, SYNE1, TMED10, RAB2A, NUMB, RPL10, C11orf58, ALG2, FLYWCH1, FLYWCH2, RPL21, MYH10, SMARCC2, TUFM, CST1, NUP153, BBX, SORBS2, TRIP13, RPL23A, IVL, IMP3, FKBP4, DIS3, CEBPB, COA6, VDAC3, ELOC, ZNF638, KYAT3, DIMT1, GTF2E2, VAMP8, TWF1, ZC3H14, ZC3H8, BUB3, ANXA2, PDIA4, LLPH, RFC2, SRP19, SF3B2, STIP1, SIPA1, RFC5, RALY, ERC1, PKP3, TIAL1, NAF1, DDX39A, C1D, RBBP5, HNRNPA3, INIP, RAD18, CDC34, CHD5, CST2, FSIP2, RPL23, PLS1, BRD8, MTHFD1, BRD2, POLB, POLR1E, GEMIN5, PINX1, STMN1, NEDD1, MCM7, ERCC6L, CSTF3, JPT1, LARP7, NUP62, CAD, EZR, HIF1A, RPL27, PSMA7, CCDC22, SURF6, GBP1, TPD52, EEF1A2, RPL18A, LAMTOR5, API5, SUMO4, ORC4, PTMA, MED13, GSTK1, HDAC3, FKBP9, CDC37, CDC5L, EPPK1, LTV1, WBP11, NXF1, GNL3L, CBX3, PSPC1, VIL1, YTHDC2, MAZ, HSBP1, ZNF706, CSNK1D, KIF18B, PPIE, EDF1, EPC1, RPL7L1, TPR, CDK9, FKBP3, RPL8, MDH1, PFKP, NAP1L1, TK1, TESC, PPP1R10, S100A10, HNRNPUL1, NUB1, SLC3A2, CAND1, NUP43, POLR2H, SPTY2D1, NDUFAB1, TUBA1C, LCN2, TSLIG3A, METAP2, RPL18, EIF3I, LDHB, CORO2A, ARF5, LRRFIP2, NSFL1C, PRDX6, PRC1, SELENOI, MYO1C, DAB2, SERPINB5, LAMP1, FOXJ3, TUBB3, NUDC, CDC27, SNX9, ZC3H15, CDC16, SCAMP3, MTCH2, SRP14, RTCB, MAGEB1, NEK6, ADRM1, S100A7, REEP5, CHAMP1, MAP4K4, PRDX4, EIF2B5, COMMD7, RBMXL3, RBMX, YTHDF2, ARIH1, EPN1, HSPA9, TAF9, MRE11, RPL32, MAP4, SEC61B, SERF2, SERBP1, QRICH1, CPSF1, CCT7, CDC6, ZRANB2, THOC3, PGK2, MED20, EIF4G2, ZC3H18, G3BP2, TMA16, UBA52, RTN3, DERA, PLIN3, NUCB1, MLLT3, LY6D, RBM25, PLPPR3, VEZF1, CDC42EP4, YWHAH, COIL, LSM2, ZMYM3, CDK13, IFITM3, FAN1, CLNS1A, CCT4, PAICS, ARNT, ANAPC2, RNF40, NUP88, MRPS23, DRG2, LRRC59, PRB2, CDK8, IMPDH2, TGM3, PCYT1A, THOC7, PGM1, ACTR3, GCN1, TRAF7, JUP, TOP3A, ATF7IP, SERPINA1, TKT, NCBP3, RPS17, RPL36AL, RPL34, TRIM26, AP2B1, RPL26, CSNK2B, MSN, ZGPAT, RPP25, HELLS, NIPBL, INTS4, FGFR3, NOSTRIN, FN3KRP, NIFK, MPG, NME1, EIF3CL, TDP1, A2ML1, GNL3, MED8, WDR3, AFG2A, KIF2A, PPIB, PSMC4, PTCD3, RAD21, C1orf35, NUMBL, CHERP, GTF3C2, NOC2L, HIRIP3, CHMP4B, IK, PSMA6, CHTOP, MUC5AC, EIF3D, PLAA, TM9SF2, PPP6R3, CPSF4, TMED2, UHRF1, CIT, ACSL1, SRBD1, UBA2, RWDD1, RNF20, MIEN1, TRRAP, ARRB2, LSG1, PEX19, ZNF598, POLR2J2, EXOSC9, ACADVL, SERPINB8, RPL30, RPS18, RAP1A, TREX2, ZBED1, AZGP1, ACIN1, PPP1CC, LAS1L, BAZ1A, CDK2, TOMM34, AGFG1, FIS1, DDX49, MCM2, ARF4, NOM1, COPRS, EFTUD2, ZBTB7B, LRRC15, CDSN, STAT3, PATJ, SRP54, TSGA10, TFCP2, NBN, PWP1, EIF4B, PSMD3, GANAB, VCL, RPN2, ARPC5L, ACTN1, TIMM13, PZP, TSLIG3B, RRP12, TRIP12, YWHAZ, RPS3A, MRGBP, POP4, PELO, HSD17B10, SMC1A, SSRP1, GTF2H2C, RPS8, UBQLN4, NTMT1, MSH6, EEF1G, ZC3H13, HIP1, SNRPB2, STEEP1, MYH13, SMNDC1, UBQLN2, DBI, CAPNS1, RPL13, ACTN2, MYBBP1A, S100A4, EXOSC3, TNS1, INTS10, PABPC3, TGM2, COA4, SPATS2L, EEF1D, TBL3, SEC13, PDXK, PPP2R1A, NAA40, POLR1F, PFN1, PSMD11, PIAS1, NABP2, AK6, INTS15, MXRA7, MAP2K7, PSMB3, NUP50, PRKDC, HINT3, CCDC12, RAB5A, H1-1, TAF10, PCMT1, DDX51, LTF, AHCY, UTP20, ORC6, SERPINB12, KRI1, EIF4E2, LDLR, PLEKHA6, NUP58, NOP9, C6orf58, EBP, SGF29, DHX8, BRD7, SKIC8, RPL37A, DYNC1H1, NFRKB, SMARCA4, COPZ1, DCTPP1, HSPD1, OGFR, S100A3, SEMG2, RFC4, MED21, LPCAT1, TUBGCP5, HP1BP3, NOSIP, GAPDHS, CANX, EBNA1BP2, YTHDF3, XRN2, RRP15, RHEB, CTNNA1, CORO1B, PRRC2C, DNAAF10, SP1, RPL10A, PCBP1, RBBP7, TADA3, CCHCR1, HADH, RBM26, CSTF2, ATP6V1D, SPAST, DUT, RPL24, CTNNBL1, CNPY2, BUD31, MCRS1, BLM, PRPF38B, MTPN, AHCYL1, MED16, SRRM1, CIAO1, HNRNPH1, PNO1, ARF1, INTS13, MED22, CDC26, CFAP20, FGD4, DMD, PABPN1, ENO1, CST4, TAF8, POLR2D, PPIF, PPP2R2A, INTS7, IPO7, CEBPA, NIP7, PCF11, SRSF2, HNRNPR, HBB, EPC2, RPL13A, FUS, SLC2A14, ART4, CCDC93, SNRPD1, KRT18, PRSS3, ALPP, SMARCA5, GTPBP4, TRAP1, CCDC186, HSP90AA1, CIAO2A, CST7, MED23, IGF2BP1, DCAF1, WIZ, CCT6B, BRAT1, BAIAP2L1, LACRT, ERP29, SNRNP27, CHMP4A, ARPC3, RBM42, TOP2A, SUPT20H, RAB5C, TEX30, TECR, SRSF5, CCT6A, BSDC1, SMU1, ALKBH2, SNRNP70, ATR, POLE4, ISG20, THOC2, KPNB1, FABP5, ZNRD2, SLX9, DRG1, BLMH, CCT3, INO80C, ENY2, DHX16, SHANK2, NOP58, CMSS1, ST13, VAPA, RPS28, PDS5B, PACSIN3, CHD4, MED4, HMGB2, H2AZ1, EIF1AD, MISP, SRPK1, EXOSC6, ORC3, H1-4, EXOSC8, SBDS, COPA, RPRD2, MYL6, ASH2L, TUBA4A, EWSR1, PPAN, SAFB, TIMM10, AP1B1, CHMP2A, NAPG, G3BP1, FLII, EMD, SPTBN1, DDX24, EPS8L3, FLVCR1, SNRPD3, EMG1, CD2BP2, BEND3, HNRNPAB, RPS21, CPSF7, MAPK1IP1L, EDC4, KDM6B, TNPO3, PPIA, GTF2F1, IFI16, HIRA, PRKCSH, SRSF7, TERF2, MYDGF, LSS, CHRAC1, SRSF3, ITSN1, ARFIP1, DIABLO, DR1, PPIG, FXR2, UBE2D3, ANAPC7, PHF5A, CARF, ANP32E, RBM7, THOC5, PPIL2, BTF3L4, UTP6, BZW2, SMARCB1, RPRD1B, LENG1, CRTC3, ORC1, FUBP1, DDX1, CLINT1, KIF5B, CYB5R3, NCBP1, PHF10, RBM3, CLIC1, CAPN1, TPM3, KAT2A, RPL27A, ALKBH5, MED18, BABAM1, DDX54, LGALS3, RARS1, PIP5K1A, XPO1, H1-10, PABPC1, COQ9, BSG, SSB, SSU72, KDM4A, WARS1, ARF6, NFYC, NEFL, GCC2, C1QBP, CACYBP, CWF19L2, NTHL1, CDC23, RPLP1, KRT6B, TBL1XR1, EEF1B2, TGM1, U2AF2, RPS24, EXOSC7, SLC25A11, ACTBL2, PARP1, GOLPH3, CHD7, APOD, RPS26, VIRMA, RPL7A, CDK11B, PTGES3, S100A6, DHX33, NOP2, CAPZA1, AP2M1, HDAC1, AFDN, PSMB5, SOAT1, H2AC13, PDAP1, RPL14, PSMC5, PIGR, GINS1, ZFP91, TRA2A, DUSP14, CCNK, CRYBG2, MED12, AFAP1, RBM33, RIOX2, CSNK2A2, POTEE, DDX3X, ESF1, ANAPC5, EIF3G, MED1, EMSY, HSPA5, SSBP1, AKR1C3, MUC7, SEH1L, LUC7L, ABCF1, RUVBL2, RPS12, NUTF2, MYOF, RFC3, EEF2, PSAP, PIK3C2A, MEMO1, BHLHE22, SNRPA1, PRPS2, MED29, RBM4, SFSWAP, ACTL6A, ANAPC10, SRSF6, SKP1, GLRX3, YLPM1, CDK11A, ANAPC1, LSM4, KYNU, HMGB1, CERS2, TUBB4B, ARGLU1, FLNA, COPB2, SNRNP200, RALA, RPS5, STX7, STAG2, BMS1, NPM3, HNRNPC, CMAS, DHX29, S100A14, BRIX1, USP39, MTA1, AGTRAP, GOLIM4, AURKA, SMARCC1, PSME2, MIF, RPF2, LSM14B, GLYR1, RPL11, GNAS, OGT, MRFAP1, FDPS, PRPF31, PFN2, SCYL2, RPLP2, ADIRF, TJP1, GLUD1, MET, SLC25A5, UBQLN1, PGK1, S100A8, CYB5B, DHX9, PTRH2, RSL24D1, OTUD6B, BAG3, URB2, LSM14A, PLRG1, SOD1, FKBP15, CSNK1A1, ITSN2, H3-3A, RACK1, SEPTIN10, NOL9, IDH1, DCUN1D5, TIA1, RPS13, PRH1, HDAC2, SEPTIN7, C19orf53, EIF4A1, GIGYF2, PRKCI, SUGT1, CORO1C, JMJD6, C12orf43, VIM, EEFSEC, SERPINB1, POLR2E, RAD51AP1, RAB1B, RAD50, RPS29, MZT2B, SERPINB4, KHDRBS1, SAP30BP, SERPINH1, CMC1, RBM28, S100A11, XRCC1, MARK3, WDR36, BTF3, ANP32B, TMA7, H1-0, POLE3, RAE1, TOX4, LYAR, ZNF207, ARHGAP36, LEO1, HNRNPA0, KNOP1, TIMCC, VRK1, ASCC3, GSDMA, DDX52, NGDN, PYM1, XPO4, MAD1L1, COPE, RECQL5, SRP9, REL, RPL35, MAGEA4, RANBP6, DDX23, HTATSF1, FAF1, SAMD9L, RPS19, ATL3, ZNF326, POLR1C, NPM1, ABLIM1, ZC3H4, LCN1, ISY1, LYZ, AKAP8, MAGEA9, HSP90AB1, LSM12, TIMM9, ERH, TPD52L1, WRAP53, LIG3, MFAP1, DHCR24, CASP14, DDX27, TFAM, FNBP4, WDR18, HSDL2, KIF2C, YWHAG, GM2A, SUMO2, S100A9, PNKP, PSMD2, ARL1, EIF2A, PSRC1, CNN2, CTNNB1, HMGN5, ABCE1, PPP1R2, CTSD, MTCL1, SSR4, SUMO1, NUMA1, TRAFD1, RPL39, CNBP, POLR2L, EXOSC4, GTF2H5, JPT2, KIFC1, EIF3B, AP2A2, POLR1B, APMAP, CYCS, NEFM, TFG, ANXA1, GABPA, SPTAN1, BYSL, C5orf15, BCAS2, CAPG, TUBG1, TOP2B, SNX3, PRRC2A, KNSTRN, HACD3, TP53BP1, COMMD9, EP400, BACC1, TXLNG, PRRC2B, NAPA, AP2S1, RPL17, ERCC3, TMEM263, ARCN1, LSM8, EFHD2, COBL, PRDX1, AGL, ANP32A, RAD23A, BABAM2, FBL, TRIM31, MYH9, KPNA2, NSDHL, INTS3, PRB3, RAD23B, PPIL1, DDX18, SRRT, CELF1, NUP205, DNAH10, ANKRD10, CENPE, RPS10, MED14, SCAF11, URB1, SPAG5, PSMD4, BZW1, GPI, PRDX5, POF1B, CALR, LMAN1, GTF3C3, TARS1, H2BC15, HSP90B1, SYAP1, HMGB3, PLK1, NQO2, JCHAIN, SIN3A, CC2D1A, HNRNPA1, BAG2, RPL37, RPL19, HLA-C, PSMA5, ANLN, ZNF281, VAT1, CDK2AP1, BCCIP, AKAP8L, NASP, AAMP, DMAP1, UBE2H, INO80E, MBNL2, EIF2AK2, PHACTR4, FYTTD1, ARID2, UNG, ARPC5, ATP2A2, MCFD2, EIF5B, KPRP, ANXA7, RTF1, CCDC124, SEMG1, PRXL2A, PEX5, BAIAP2, ATP5F1B, PSME1, CPSF3, SND1, TCP1, TPM1, AURKB, C8orf33, HNRNPA2B1, MAPRE1, ZFR, ALYREF, RBM17, MYPN, BIN1, H2AX, CISD1, PRPF38A, DAZAP1, ASAH1, KPLCE, RRP1, GNL1, CEBPZ, PLEC, WDR77, RABGGTB, LGALS7, DNM2, RPL15, PCLAF, MAFG, MED31, AKNAD1, TFRC, RPN1, HMGN1, RUVBL1, DDX31, RBX1, CCNT1, POLR1D, DMBT1, TMEM109, RBM47, FBXO2, GTF3C1, ZBTB11, PDCD10, RPS16, PSIP1, CLP1, RPL5, DESI1, SNRPE, KPNA3, RPS25, CHD8, SLC38A2, NSL1, AP1G1, WDR70, TBC1D10B, OBI1, HMGN3, RBM14, CCDC43, MAP7, RPS23, GRIPAP1, POR, RSRC2, RANBP1, CST5, TCEA1, MUCL1, SSR3, MPHOSPH10, AP3D1, NUP133, H2AC18, MKI67, DDX42, CLPTM1, EXOSC1, RCC1, EIF4H, MIDEAS, UIMC1, PRPF3, GNL2, NUDT16L1, CLU, TRIM11, MTREX, SRRM2, NPC1, TADA1, NUP37, CLTB, TRMT13, HMGCL, CHD1, POLR2B, DES, APTX, SNRPB, LMO7, HNRNPDL, DKC1, MYH1, IPO5, NONO, UBTF, CST6, INTS14, EIF4A3, PAF1, ECT2, TPD52L2, PRPH, MYH14, PARK7, SREK1, UBL5, EIF3H, SRSF11, GLUL, MATR3, SPECC1L, RSBN1, ACP3, MSL1, CPSF6, GSS, CKAP5, COA7, DNAJC9, CAMSAP3, HDGF, CSTF1, PBK, EIF2B4, HIP1R, ASS1, ACTA1, HMMR, BCAP31, GTF2H3, TPX2, MYO7B, NEDD8, GNB1, ZCCHC8, CTTN, SF3B1, ANKRD31, ACBD3, RO60, NFIC, NUSAP1, BRD4, RFC1, UTP25, RPL22, TNPO1, ACSL4, MRPL46, RPA2, GOLGB1, FLNB, POTEA, KLF16, PWP2, SLC25A6, EP300, SMARCA2, SRSF9, NUCKS1, PRMT5, EIF4G1, ACTC1, ERGIC2, SRSF4, ARL6IP4, RPS27A, INTS9, EIF2S3, TAF15, RPL36, SEPHS1, KIF4B, EIF3E, INTS12, SF3B6, DDX21, MED17, EPRS1, FKBP10, CHLSN, HEATR1, PSME3, KPNA6, CPSF2, PLS3, ALDH3A2, SART1, PGRMC1, GSPT2, ALPG, LSM5, TAF6L, CYP51A1, WDR1, RPS4X, PSMC3, SUPT5H, PSMB7, PUM3, ZNF787, TCERG1, MBD3, TRIR, HEATR5B, PPP1R12A, CDV3, EEF1A1, SPRR1B, YBX1, INO80, HNRNPK, HNRNPL, PAK1IP1, SCAMP1, INTS8, DYNC1I2, AIFM2, ENO2, BCLAF1, ESYT2, RAB6A, DNAJB11, AFG2B, MED15, LCK, XRCC6, SSR1, NSF, RNF34, CAPRIN1, YTHDF1, DYNC1LI1, DPP9, SSNA1, POLR2I, CD2AP, SYF2, CCT8, TRIP11, AHNAK, TATDN3, OLA1, SPATS2, MYH11, B2M, HAT1, GRWD1, NCBP2, MBD2, LARP4, FKBP1A, PRPF8, NOL6, HMX3, CFL1, DCTN2, GGCT, VRK3, PRDX2, ACTB, ABCF2, YAF2, MTERF1, WDHD1, CALML3, GRB10, DBN1, PBRM1, FIG4, PSMC6, CCNL2, CKM, RRP1B, ILF2, AKR1C2, IGH, HMOX2, H1-6, MAGEA6, UBL3, DDX55, DSTN, GALNT2, UBXN1, MSI2, WDR33, NSUN5, YY1, RAB14, IQGAP1, SF3A2, RBM15, ZWINT, HEATR3, MUC13, RPL6, VAMP2, H1-5, P4HB, PACSIN2, YWHAE, ABCF3, FTSJ3, UBA1, STARD13, STX5, PSMC1, MARK2, DCD, PTMS, CAPZA2, EIF3J, DIDO1, BPIFA2, PPP4C, H1-2, USP5, HNRNPD, SF1, DRAP1, GTF2E1, SRP72, CSNK2A1, PPP1R18, RRN3, VASP, MYH7, HNRNPU, CDK12, H2AC8, DEFA1, UBE2NL, DNAJC7, NUDT5, BST2, SMARCE1, PKM, ATXN2L, PROSER2, HNRNPF, LDHA, MAGOH, SGTA, DEK, NMT1, RELA, RPSA, COPG1, CCDC97, RMP64, RPS9, CLTCL1, CLASP2, YWHAB, CDC42, PCNP, EEF1E1, ZNF143, TSLIG2, PBX1, RPS20, RSRC1, SNW1, MATK, NOP56, LRSAM1, MYL6B, SCFD1, CCT5, DHX15, TCOF1, PRB4, NOP10, BANF1, DDB1, MED24, U2AF1, NSUN2, PALM2AKAP2, SCD, CHD3, CAT, PES1, S100A16, PRB1, PPP2R1B, SRSF10, SEC22B, C12orf57, ARSA, APOL2, STK24, HSPA8, PFKL, NOP53, PKP1, EZH2, DDX41, DDX5, LAMTOR1, TJP2, NACC1, BAG6, ARFGAP1

Column: mmc4.xlsx-consecutive_binders-Gene_name
Caption: (Figures 1D and 1E; see also Methods). In total, 2,363 interacting proteins were identified (**Table S3**)  Table S3. The PRISMA C/EBPβ Interactome, Related to Figure 1D
Genes (1028): CCT3, SMARCC2, RBM14, C8orf33, STRAP, DDX50, THOC7, NKRF, SSBP1, RPS3A, FLNB, KPNA3, MYO1C, TGM3, SRSF3, GGCT, RBM26, ALKBH2, VCL, EXOSC10, TOP2B, DIMT1, PWP2, GNB1, MEMO1, HNRNPUL2, RBM15, GRWD1, IFI16, RBM3, RPL24, TMED10, PPIL1, MED16, ACTL6A, LCN1, EP300, RPN2, SRSF6, POLR2L, EIF2D, NAP1L1, SMARCE1, ASH2L, NUP153, DDX18, KIF23, P4HB, DHX33, RPL32, H1-5, PARK7, UBQLN4, BAG2, ALG2, FKBP3, PRPF6, AP3B1, GNL3L, NUTF2, KRI1, NUP205, NES, NOC3L, PGK1, VIM, DIDO1, PCMT1, THOC3, HNRNPD, CDC26, RO60, LGALS3, HNRNPAB, UTP4, RELA, BCAS2, KHDRBS1, MCFD2, SNRPD3, VAT1, RPL10, ALYREF, SSR1, MED12, PRB1, TRRAP, ZRANB2, SPAG5, IGF2BP3, NSUN5, CDC37, YWHAZ, CBX3, DSC1, CASP14, DCD, CLIC1, CELF1, EPS15L1, SCP2, CDK9, FUBP3, PLK1, BYSL, NUCLEOLIN, RPL36AL, LDHB, RPL28, RPS23, SPATS2L, AHCTF1, CPSF6, RPLP0, DNM2, RPRD1B, RPS7, ENO1, TBCA, LACRT, GIGYF2, EIF3I, RPL22, DBI, RUVBL2, RDH11, PACSIN2, NIFK, SEMG1, EXOSC8, TPM4, PRPF31, DPP9, HIP1R, AKAP8, ACTN4, SRSF11, USO1, MYH10, PRB4, MAGEA3, RPS24, RFC5, RPS2, NPM1, FABP5, CDSN, DKC1, TERF2, EIF3E, ANXA1, XRCC1, GTF2F1, KRT18, PCBP1, TMEM263, CPSF1, RPS10, TIMCC, ANAPC10, FLII, SNRNP40, SF3A1, RPL7, DDX5, PRB2, S100A9, ALDH3A2, RPF2, C19orf53, YBX3, CLINT1, NAP1L4, RPL13, RPS12, EEF1G, HNRNPA0, SERBP1, PSMC3, YTHDF2, U2AF1, ARPC3, DIS3, PPP1R2, VPS35, TGM2, EIF3G, SRRM2, RAD23B, RPL18A, RAD18, ARIH1, RPL37, MIF, ANXA2, RPL15, ACSL1, DEK, COPB1, MAPRE1, CDK8, NBN, SRP68, CMSS1, DYNC1I2, RAE1, KIF4A, B4GALT1, DRG2, FUS, HLA-A, ANP32B, LSM6, COPG1, MED24, TRIM25, C12orf43, YY1, DDX46, SNX3, SET, ZBED1, RPS17, HP1BP3, RBM28, EEF1A1, EFTUD2, EBNA1BP2, APOD, STMN1, KIFC1, TOX4, ILF3, RPS27A, POLR1C, GNL2, NUDT16L1, RPS25, PPIF, ANLN, CSNK2A1, CDK12, RPL7A, STIP1, SLC25A5, APEH, CHD8, PLS3, SREK1, ARCN1, PEX5, ST13, BCCIP, PRKCSH, KNOP1, NEDD1, SCAMP3, EIF3CL, GTF2I, ZC3H15, BRIX1, XRN2, SSRP1, DHX15, CDK11B, RPL30, ZC3H18, SMNDC1, MAP4K4, ARF4, MYL6, GABPA, PLS1, CCT5, WIZ, C1D, AAMP, CNBP, S100A6, SUMO1, POLR2A, VAPA, ANAPC7, SF3B4, CST7, YTHDC2, RPS26, DSP, SPTAN1, SEMG2, DDX52, DDX47, GTF3C4, S100A8, MPHOSPH6, ARF1, DMAP1, UBQLN1, DNAJC21, PLIN3, CACYBP, HNRNPUL1, TAF15, SERPINH1, DDX17, CDC42, LYZ, THOC5, CAT, CYCS, NCBP1, NFRKB, TM9SF2, DLC1, KPNA4, RFC3, EMG1, CKB, RRP15, TARDBP, COPA, VRK1, FKBP4, RPL13A, ISG20, RPL18, BASP1, SRSF2, EIF3D, PSIP1, MTA1, CLASP1, PRPF3, PCNA, ARFGAP2, ELOC, PABPC1, HMGN5, EP400, TUBB4B, CALML5, BRD7, DCUN1D5, HDAC2, SEPTIN10, TRIM26, C1QBP, B2M, BZW1, NOP53, CC2D1A, LMO7, RPS8, PSMC1, ACTN1, PDS5B, ERP29, MORF4L1, LASP1, MED14, TMA16, SRP72, UTP15, PRKDC, DAZAP1, MED1, CAPZB, HSPA8, EIF3B, LRWD1, TUBG1, TUBA1C, KPRP, TFRC, YWHAB, DPY30, MED8, RECQL5, COBL, ASS1, RPS9, FLNA, ALPP, CHTF8, LRRFIP2, SMR3B, IK, RWDD1, RBM4, PPP1R10, HSP90AB1, INTS12, LUC7L2, WDR36, ATP5F1B, H2AC8, MTA2, EIF5, PEX19, POLR1A, EEF2, ZNF638, PPP1CC, RPL14, MED23, HNRNPL, NUP50, TUBB3, KPNA1, GTPBP4, BLM, PLAA, RPL21, UBE2H, PRDX2, MSN, SUGT1, PRRC2C, SRP54, PES1, SNRNP200, CCT7, RPS11, PLRG1, HDAC1, CSNK2B, CHD7, ABLIM1, TARS1, CNN2, H2AC13, SF1, COPZ1, MPG, AGFG1, REEP5, MET, RPL12, ADARB1, HNRNPF, LAS1L, MRE11, CDC27, RAB2A, MUC7, RPL23A, LSG1, ATL3, PRPF8, LTF, COIL, MISP, MAP4, CDC5L, CALR, EXOSC4, NPM3, RPS5, LRRC59, PSMD4, OGT, ANXA11, TXN, CYB5R3, RCN1, PTGES3, FAU, AP2A2, TPX2, SON, ERH, CTR9, CSNK1A1, BLMH, SRP19, CORO1C, RAD50, ADIRF, MAGEA9, VCP, EIF5A, SNRPA, CPSF4, H1-1, CAPZA1, HMGN3, DYNC1LI1, IQGAP1, RPL27A, RPL19, UBQLN2, SF3A3, SMARCA5, HNRNPM, PPIB, ARSA, S100A7, DDX6, PRPF40A, HNRNPH3, NUDC, EIF2S3, CSTF1, SORBS2, GATAD2A, POLR2H, EIF4B, CMAS, PCYT1A, FBL, ARGLU1, S100A3, SNRPD1, DDX39A, TBL3, SRSF7, ZYX, EXOSC7, ATG3, YWHAQ, RAB10, DHX8, CANX, PFN1, THRAP3, RACK1, TRA2B, IPO7, DDB1, WDR75, MYH9, BTF3, GPATCH4, DDX55, WDR18, NCCRP1, ELAVL1, NXF1, GAR1, THOC2, SYAP1, CCDC124, INTS3, VDAC2, KPNB1, TRIR, CALU, EFHD2, TIMM13, POLE3, PPIA, PNKP, NTPCR, HMGN1, NOP9, CPS1, CCT4, NOP2, RALY, FYTTD1, GTF3C2, EIF1, RTCB, SKIC8, MED13, BANF1, PPAN, CCND1, TPR, MBNL1, TPD52L1, RBM17, AP2A1, MED22, CLTA, RPS16, AP2M1, ARFGAP1, CST4, MZT2B, SMARCA4, PIP, KIF2C, API5, NQO2, XRCC6, ACTC1, ASCC3, MED20, CTSD, DDX1, CHERP, H3-3A, CHTOP, MATR3, HNRNPR, CISD1, RIF1, ERCC3, PHF5A, EXOSC2, RPL29, ZNF143, MDH1, DRG1, MKI67, MSI2, AHCYL1, H1-0, GTF2E2, TIA1, CTTN, NOL9, RRP1B, RBM25, SSB, EZR, PDIA4, HNRNPA1, SIN3A, CSTA, NONO, NUCB2, CLNS1A, PDCD10, DRAP1, CDC6, LMNA, TSLIG3A, SAFB, SF3B2, TPD52, RPS20, SF3B1, HEATR3, MAP2K7, ZNF787, CPSF7, GATAD2B, CHD1, GTF3C1, RBM33, RPS18, EXOSC1, RPS21, EIF3J, PSMD2, SSR3, ATP2A2, POR, PRPF38A, SNX9, DDX42, EIF4A3, RPS19, MTREX, KHSRP, RPL35, POLR1F, VAMP8, SAP30BP, RABGGTB, IPO5, RFC2, RFC4, H2BC15, CHLSN, TNPO3, ZNF207, PUM3, TCOF1, CNPY2, RAB5C, REPIN1, RPL38, AP2B1, FXR2, EDC4, NMT1, RPL6, TIMM10, HDGF, HEATR1, CD2AP, COPE, BRD2, RPS28, HMGA1, RPL27, HSPA9, SF3B6, ILF2, ITSN2, RPRD2, HNRNPH2, RAB18, NIP7, AZGP1, POLR1B, MAGEB1, S100A4, LDHA, ESRRA, SUPT5H, LIG3, PCNP, RPL5, WDR33, CKAP5, CSTF2, EXOSC9, SMU1, EIF3H, SEPTIN7, FNBP4, ZBTB7B, PAF1, TMOD3, CAPRIN1, CD2BP2, AURKB, POLR2E, CST6, AP2S1, ACTB, HMX3, AURKA, TUFM, CDC73, DDX24, PIP5K1A, CDC23, FXR1, VIL1, CCNT1, HNRNPDL, PPP1CA, CLTB, SMARCC1, IWS1, HSPA5, NUP107, SCAF11, TRIP12, CCT8, POLR2B, DYNC1H1, EXOSC3, HNRNPH1, H1-10, DSG1, SNRPB2, EWSR1, TUBA4A, PPP1CB, FUBP1, ARL1, RPL11, CCT6A, SENP3, RPL36, RCC1, ACSL4, TKT, ZFR, ANAPC2, RAD23A, PLEC, RPLP1, FTSJ3, APTX, DBN1, PAK1IP1, KPNA2, NOP58, COPB2, HNRNPA2B1, DSTN, YWHAG, PARP1, RUVBL1, INTS7, ZCCHC8, CHD3, MARK3, RFC1, PRCC, RPN1, ACTBL2, EXOSC6, HSP90AA1, QRICH1, DDX27, MED15, PBRM1, MUC13, ADRM1, ANAPC4, CTNND1, RPS29, EIF4G1, HSDL2, EIF4G2, USP39, TRA2A, XPO1, KPNA6, MAGEA6, PKP3, PWP1, ANP32A, EEF1D, RPL10A, LLPH, EIF2A, NOP10, SPTBN1, RPSA, PCLAF, DR1, GPI, HMOX2, CCNL2, RPL26, ORC4, EIF2AK2, NUCKS1, HNRNPU, G3BP1, DHX9, TPM3, G3BP2, TJP2, HTATSF1, ERCC6L, SLC3A2, NUDT21, SEH1L, HMMR, NAPA, MED27, SRSF10, SNRPE, PRDX4, PPP2R1A, ENAH, C11orf58, SART1, TCP1, DDX54, LSM2, LARP4, CPSF2, YTHDF3, ACADVL, CTNNBL1, PPIG, SRP14, SRRM1, POLR1D, YBX1, BUB3, MED17, SRSF9, CHD4, LSM12, LSM3, SMC1A, MED31, DDX49, H1-4, RBBP4, HSPD1, TMA7, EIF3A, C12orf57, AHNAK, POLR1E, MED4, MRPS23, JUP, SLX9, PKM, MARK2, EIF5B, SERF2, DDX3X, ADAR, YWHAE, CFL1, HSP90B1, SRP9, SP1, TATDN3, EEF1A2, POLB, HNRNPC, TNPO1, PRDX1, TOP1, SEC22B, YLPM1, RPLP2, LMAN1, KPLCE, SEC13, SF3A2, HMGN2, SRRT, NOP56, SNW1, PRPF19, CPSF3, TCERG1, HCFC1, PSPC1, MARCKSL1, BAIAP2, GALNT2, GTF3C3, UBTF, RPL37A, DNAJC8, SRPK1, SUMO2, KNSTRN, CDC16, S100A11, TIAL1, FLVCR1, PDIA6, RPL31, EBP, AFF4, ZC3H14, RPL34, MAZ, DDX21, YTHDF1, HNRNPA3, GTF2F2, ACIN1, ATXN2L, CEBPB, NTMT1, EIF3M, U2AF2, BCAP31, NSL1, RTRAF, PABPN1, PRH1, CIAO1, OLA1, RPS13, HNRNPK, NUMA1, RNF34, H2AZ1, RPL8, TFCP2, RPS4X, RBMX, YAP1, EIF4A1, PRRC2A, CAD, EDF1, RRP12, ANAPC1, HLTF, DDX23, BCLAF1, SNRPA1, TBL1XR1, WDR3, RTF1, HMGB1, RPL17, NUP54, CSTF3, SGTA, STAT3, SURF6, FLYWCH2, LSM14A, GNL3, AIFM2, SFSWAP, NUCB1, ABCF1, RPL23, NSF, PACSIN3, CSNK1D, FEN1, H1-2, DNAJA2, PA2G4, LYAR, DHX36, DESI1, DHX37, NACA, MYBBP1A, SNRPB, LEO1, MRTO4, ESF1, SRBD1, ANAPC5, GANAB, ANP32E, SERPINB12, NUP62, SNRNP70, TRIP13, TOP2A, NASP, ABCF2, IVL, PELO, RPS27L, PTMA, LIMA1, C14orf119, PRC1, SKP1
